Paper: PMC11781051
Gene lists read by software from the paper's tables and supplementary files (Rummagene). Names were converted to human gene symbols, whatever the organism studied; row order is not kept.

Column: 12884_2025_Article_7224.nxml-Table_3-Gene_name
Genes (12): ADA2 AGA DCPS DPYD FIS1 HLA-B NAGA PSMB9 RPS12 SERPINB8 TMEM198 VNN2

Column: 12884_2025_Article_7224.nxml-Table_4-Protein
Genes (9): ADA2 AGA CD163 DPYD FGL2 MANBA NAGA PSMB9 SORT1
